Source: Rummagene, which extracts columns of genes from supplementary tables. Genes are given as human symbols even where the study used another organism, and not in the table's order.

Genes (2019): AAMP AAR2 AARS1 AARSD1 AASDHPPT ABCB10 ABCE1 ABCF2 ABHD12 ABHD17A ABHD4 ABITRAM ACAD9 ACBD3 ACBD6 ACOX1 ACP1 ACTG1 ACTN4 ACTR1A ACTR1B ACTR2 ACTR3 ADD1 ADH5 ADI1 ADIPOR1 ADIPOR2 ADO ADRM1 ADSS2 AFF4 AFG3L2 AGFG1 AGGF1 AGPAT1 AGPAT3 AHCY AHCYL1 AHSA1 AIDA AIP AK2 AK3 AKAP10 AKIRIN1 AKIRIN2 AKR7A2 AKT1 AKT2 ALDH9A1 ALKBH5 ALKBH7 AMFR ANAPC11 ANAPC13 ANAPC2 ANKFY1 ANKLE2 ANKRD10 ANKRD40 ANKRD52 ANKS1A ANP32B ANXA11 AP1G1 AP2A1 AP2A2 AP2M1 AP2S1 AP3M1 AP3S2 APEH APH1A API5 APPL1 APRT ARAF ARCN1 ARF1 ARF3 ARF4 ARF5 ARFGAP2 ARFGAP3 ARFGEF2 ARHGAP1 ARHGAP35 ARHGDIA ARID1A ARIH2 ARL1 ARL14EP ARL2 ARL2BP ARL5A ARL6IP1 ARL6IP5 ARL8A ARL8B ARLN ARMC1 ARNT ARPC1A ARPC2 ARPC3 ARPP19 ASH1L ASNSD1 ASPSCR1 ASXL1 ATE1 ATF4 ATF6 ATF6B ATG101 ATG3 ATL2 ATN1 ATOX1 ATP5F1D ATP5F1E ATP5IF1 ATP5ME ATP5MF ATP5MG ATP5MJ ATP5MK ATP5PD ATP5PF ATP5PO ATP6AP1 ATP6AP2 ATP6V0C ATP6V0D1 ATP6V0E1 ATP6V1B2 ATP6V1E1 ATP6V1F ATP6V1G1 ATPAF1 ATRAID ATRN ATXN7L3B AURKAIP1 AZIN1 B4GALT3 B4GALT5 B4GALT7 B4GAT1 BAD BAG1 BAG6 BAZ1B BBLN BCAP31 BCAS2 BCCIP BCL2L2 BCL7C BDH2 BET1L BFAR BLCAP BLOC1S2 BLOC1S4 BLTP1 BLTP2 BMI1 BMS1 BNIP3L BOD1 BORCS7 BPGM BPNT2 BRAT1 BRD3 BRD4 BRF2 BRI3 BRK1 BRMS1 BSDC1 BSG BTBD1 BTBD2 BTBD6 BTF3 BTF3L4 BTG1 BUB3 BUD13 BUD23 BUD31 BZW1 C11orf68 C11orf98 C14orf119 C19orf53 C1orf174 C22orf39 C5orf15 C6orf120 C6orf47 C6orf62 C6orf89 C9orf78 CAB39 CACTIN CACUL1 CALCOCO1 CALCOCO2 CALR CAMLG CAND1 CAP1 CAPNS1 CAPZA1 CASC3 CBR4 CBX1 CBY1 CCAR2 CCDC12 CCDC124 CCDC22 CCDC47 CCDC50 CCDC85B CCDC9 CCDC97 CCNI CCNK CCNL2 CCT2 CCT4 CCT6A CCZ1 CD2BP2 CD320 CD59 CD63 CD81 CD99 CDC123 CDC16 CDC23 CDC26 CDC27 CDC34 CDC37 CDC37L1 CDC42BPB CDC42SE1 CDC50A CDC5L CDIPT CDK2AP1 CDK2AP2 CDK4 CDKN1B CDS2 CDV3 CEBPZ CEBPZOS CELF1 CENPB CERK CERS2 CFAP36 CFDP1 CFL1 CGGBP1 CHCHD1 CHCHD2 CHD2 CHID1 CHMP2A CHMP2B CHMP3 CHMP4B CHMP5 CHMP6 CHP1 CHTF8 CHTOP CIB1 CIC CIPC CKAP5 CLCN3 CLN5 CLNS1A CLPP CLPTM1L CLPX CLTA CMAS CMPK1 CMTR1 CNBP CNOT11 CNOT7 CNPPD1 COA3 COA4 COA5 COA6 COG3 COG7 COMMD6 COMMD7 COMT COPE COPG1 COPRS COPS4 COPS5 COPZ1 COQ10B COQ4 COQ5 COX15 COX17 COX4I1 COX5B COX6A1 COX6B1 COX7A2L COX7B COX7C COX8A COXFA4 CRADD CREB3 CREBBP CREG1 CRKL CRTC3 CRY2 CSDE1 CSGALNACT2 CSNK1A1 CSNK1D CSNK1G2 CSNK2A1 CSNK2B CSRNP2 CTBP1 CTDSP1 CTDSP2 CTNNB1 CTNNBL1 CTSB CTSD CTSZ CUEDC2 CUL1 CUL3 CUL4B CUL5 CUTA CUTC CYB5R1 CYB5R3 CYC1 CYCS CZIB DAD1 DAG1 DAP DAP3 DARS1 DCAF11 DCAF12 DCAF15 DCAF5 DCTD DCTN2 DCTN3 DCTN4 DCTN6 DCTPP1 DDA1 DDB1 DDRGK1 DDX1 DDX17 DDX18 DDX19A DDX23 DDX27 DDX39A DDX3X DDX47 DDX49 DDX50 DDX51 DEAF1 DEGS1 DEK DENND4B DENND6A DENR DERL1 DESI1 DEXI DGCR6L DHPS DHX15 DHX29 DHX38 DHX40 DIMT1 DKC1 DLST DMAC1 DNAJA1 DNAJA2 DNAJA3 DNAJB11 DNAJB2 DNAJB6 DNAJB9 DNAJC1 DNAJC11 DNAJC13 DNAJC3 DNAJC4 DNAJC5 DNAJC7 DNAJC8 DNAJC9 DNASE2 DNLZ DNPH1 DNTTIP1 DPM1 DPM3 DPP7 DPY30 DRAP1 DRG1 DTD1 DUSP11 DUSP22 DUT DVL1 DVL2 DVL3 DYNC1LI1 DYNC1LI2 DYNLL1 DYNLL2 DYNLRB1 DYNLT1 DYNLT3 E2F4 E4F1 EAPP EBAG9 EBNA1BP2 ECH1 ECPAS ECSIT EDC3 EDF1 EEF1A1 EEF1B2 EEF2 EEFSEC EFCAB14 EGLN2 EID1 EID2 EIF1 EIF1AX EIF1B EIF2AK1 EIF2B1 EIF2B3 EIF2D EIF2S1 EIF2S2 EIF2S3 EIF3A EIF3B EIF3D EIF3E EIF3G EIF3H EIF3I EIF3J EIF3K EIF3M EIF4A3 EIF4B EIF4EBP2 EIF4EBP3 EIF4G2 EIF4H EIF5A EIF5B ELAVL1 ELK1 ELL ELOA ELOB ELOF1 ELOVL1 EMC2 EMC3 EMC4 EMC6 EMC7 EMC8 EMD ENSA ENTPD4 EPN1 EPRS1 ERAL1 ERGIC1 ERH ERI3 ERLEC1 ERP29 ERP44 ERVK3-1 ESD ESYT1 ESYT2 ETF1 ETFB EXOC2 EXOSC10 EXOSC4 EXOSC8 FAF2 FAM168A FAM168B FAM174A FAM20B FAM220A FAM234A FAM32A FAM50A FAM53C FAM8A1 FARSA FAU FBRS FBXL3 FBXL5 FBXO21 FBXO28 FBXO42 FBXW2 FBXW4 FBXW5 FCF1 FDX1 FEM1B FHIP2A FIBP FIS1 FIZ1 FKBP1A FLCN FLOT2 FN3KRP FNBP4 FOXJ2 FRG1 FTSJ3 FUBP1 FUBP3 FURIN FXR2 FZR1 G3BP1 G3BP2 G6PC3 GAA GABARAP GABARAPL2 GADD45GIP1 GALNT1 GALNT11 GAPDH GATAD1 GATAD2B GATD1 GBA2 GBF1 GCN1 GDE1 GDI1 GDI2 GET3 GET4 GFUS GGA2 GHITM GID8 GIGYF1 GINM1 GLE1 GLG1 GLO1 GLRX2 GLRX3 GLRX5 GNAI2 GNB1 GNB2 GNG10 GNL2 GNPAT GNPTG GOLGA2 GOLGA3 GOLGA5 GOLGB1 GOLPH3 GORASP2 GPAA1 GPAT4 GPATCH4 GPI GPKOW GPN2 GPN3 GPX4 GRB2 GRHPR GRINA GRK2 GRPEL1 GSK3A GSPT1 GSS GSTK1 GSTO1 GTF2B GTF2E2 GTF2F1 GTF2F2 GTF3A GTF3C3 GTF3C6 GTPBP1 GUK1 H1-10 H2AJ H2AZ2 H3-3A H3-3B HABP4 HADHA HAGH HAPSTR1 HAT1 HAX1 HCFC1 HDDC2 HDLBP HECTD1 HERPUD1 HERPUD2 HEXIM1 HGS HIGD1A HIGD2A HINT1 HINT2 HINT3 HIPK1 HLA-A HLA-B HLA-C HLA-E HMCES HMGB2 HMGN2 HMGN4 HMGXB3 HNRNPA0 HNRNPA1 HNRNPA2B1 HNRNPA3 HNRNPAB HNRNPC HNRNPD HNRNPDL HNRNPH2 HNRNPH3 HNRNPM HNRNPU HNRNPUL1 HNRNPUL2 HP1BP3 HPF1 HSBP1 HSD17B12 HSF1 HSP90AB1 HSP90B1 HSPA14 HSPA4 HSPA9 HSPE1 HTATSF1 HTT HUWE1 ICMT IDH3B IDH3G IDS IER3IP1 IFNGR1 IFRD1 IGBP1 IGSF8 IK IKZF5 ILF2 ILF3 ILKAP IMP3 INO80 INO80B INPP5K INTS10 INTS12 INTS15 IP6K2 IPO13 IPO5 IPO7 IPO8 IPO9 IQCB1 IQSEC1 IRF2 IRF2BP1 IRF2BPL ISCA1 ISCA2 ISCU ISOC2 ITCH ITM2B ITPK1 IWS1 JAGN1 JAK1 JOSD1 JTB KARS1 KAT8 KBTBD2 KCMF1 KCTD10 KCTD20 KCTD5 KCTD9 KDELR1 KDELR2 KDM1A KDM2A KDM4B KEAP1 KGD4 KHDC4 KHDRBS1 KHNYN KHSRP KIAA0319L KIAA2013 KIF5B KIFBP KLHDC10 KPNA1 KPNA3 KPNA4 KPNA6 KPNB1 KRAS KRCC1 KRTCAP2 KXD1 LAMP1 LAMP2 LAMTOR1 LAMTOR2 LAMTOR4 LAMTOR5 LAPTM4A LARP1 LARP4B LARS1 LASP1 LCMT1 LDB1 LENG8 LEPROT LETM1 LMAN1 LMAN2 LMAN2L LMF2 LONP1 LONP2 LPGAT1 LRCH4 LRPAP1 LRPPRC LRRC14 LRRC41 LRRC42 LRRC47 LRRC59 LSG1 LSM1 LSM10 LSM12 LSM14A LSM14B LSM3 LSM4 LTAP1 LTV1 LUC7L3 LY6E LYSET LZTS2 M6PR MACF1 MACROH2A1 MAD2L1BP MAD2L2 MAEA MAF1 MAFK MAGED2 MAGEF1 MAGOH MAGT1 MAML1 MAN1A2 MAP1LC3B MAP2K1 MAP2K2 MAP3K11 MAP3K3 MAP4 MAPK1 MAPK1IP1L MAPK3 MAPK8IP3 MAPKAPK2 MAPRE1 MARCHF5 MARCHF7 MAU2 MAX MAZ MBD1 MBD2 MBD6 MCCC2 MCM3 MCMBP MCRIP1 MCRS1 MCTS1 MDH2 MEA1 MED10 MED11 MED13 MED19 MED21 MED25 MED28 MED29 MED4 MED9 MEPCE METTL26 METTL9 MFAP1 MGRN1 MGST3 MICOS13 MIEF1 MIEN1 MIIP MKRN1 MKRN2 MLEC MLF2 MMADHC MMP24OS MMUT MNAT1 MOAP1 MOB1A MOB3A MORC2 MORF4L2 MPC2 MPHOSPH10 MPHOSPH8 MPRIP MRFAP1 MRFAP1L1 MRGBP MRM3 MRPL12 MRPL14 MRPL15 MRPL16 MRPL17 MRPL18 MRPL20 MRPL21 MRPL22 MRPL23 MRPL24 MRPL28 MRPL3 MRPL32 MRPL33 MRPL34 MRPL36 MRPL37 MRPL38 MRPL39 MRPL41 MRPL44 MRPL46 MRPL47 MRPL49 MRPL51 MRPL53 MRPL54 MRPL57 MRPL58 MRPL9 MRPS10 MRPS14 MRPS16 MRPS17 MRPS18A MRPS2 MRPS24 MRPS25 MRPS26 MRPS28 MRPS30 MRPS34 MRPS5 MRPS6 MRPS7 MRPS9 MRTO4 MSL1 MSL2 MSN MTCH1 MTCH2 MTDH MTFR1L MTOR MTPN MTREX MTX2 MUL1 MUS81 MYCBP2 MYDGF MYG1 MYH9 MYL12A MYL12B MZT2B N4BP1 NACA NACC1 NAP1L1 NAP1L4 NAPA NAPG NARS1 NAT10 NAXE NCBP1 NCBP2 NCBP2AS2 NCLN NCOA5 NDST1 NDUFA1 NDUFA11 NDUFA12 NDUFA2 NDUFA5 NDUFA8 NDUFAB1 NDUFAF2 NDUFAF3 NDUFAF8 NDUFB1 NDUFB10 NDUFB11 NDUFB2 NDUFB3 NDUFB4 NDUFB6 NDUFB7 NDUFB8 NDUFB9 NDUFC2 NDUFS3 NDUFS6 NDUFS8 NEDD8 NELFB NENF NFATC2IP NFIC NFYC NGDN NGRN NHP2 NIFK NINJ1 NMD3 NME2 NMT1 NOAZFP NOB1 NOC2L NOL7 NONO NOP10 NOP14 NOP53 NOP58 NOP9 NOSIP NPC2 NPEPL1 NPEPPS NPIPA1 NPLOC4 NPTN NR1H2 NR2F6 NRBP1 NSA2 NSMCE1 NSMCE4A NSRP1 NT5C2 NTMT1 NUBP1 NUCKS1 NUCLEOLIN NUDC NUDT15 NUDT16L1 NUDT21 NUDT9 NUFIP2 NUMB NUP133 NUP153 NUP58 NUS1 NUTF2 NXF1 OAZ2 ODR4 OGDH OGFR OGT OS9 OSBP OSER1 OST4 OSTC OTUD4 OTUD5 OXSR1 PA2G4 PABIR1 PABPC1 PABPC4 PABPN1 PACS1 PAF1 PAFAH1B1 PAFAH1B2 PAIP2 PANK3 PAPOLA PARK7 PARN PARP1 PATL1 PBDC1 PBRM1 PBX2 PCBD1 PCBP1 PCBP2 PCGF3 PCGF5 PCID2 PCIF1 PCM1 PCMT1 PCMTD2 PCYOX1 PCYT1A PDAP1 PDCD6 PDCD7 PDE6D PDHA1 PDIA3 PDIA6 PDPK1 PDS5A PDZD11 PEA15 PEBP1 PEF1 PELP1 PET117 PEX16 PFDN1 PFDN2 PFDN5 PFKL PFN1 PGAM1 PGAM5 PGLS PGRMC1 PHAF1 PHB1 PHF1 PHF10 PHF12 PHF13 PHF5A PHRF1 PI4K2A PIAS4 PICALM PIGH PIN1 PIN4 PIP4P1 PIP5K1C PITHD1 PLA2G15 PLAA PLCG1 PLD3 PLOD1 PLOD3 PLPBP PMF1 PMM1 PMPCA PMPCB PMVK PNKD PNN PNO1 PNRC2 POFUT1 POLD2 POLE3 POLR1D POLR1E POLR2C POLR2F POLR2I POLR2J POLR2K POLR2L POLR3C POLR3GL POMGNT1 POP7 PPA1 PPDPF PPIA PPIB PPID PPIH PPIL4 PPP1CC PPP1R12C PPP1R14B PPP1R15B PPP1R37 PPP1R7 PPP1R8 PPP2CB PPP2R5A PPP2R5B PPP2R5E PPP5C PPP6C PPP6R1 PPP6R2 PPT1 PPTC7 PRADC1 PRCC PRCP PRDM4 PRDX1 PRDX2 PRDX5 PRDX6 PREB PRELID3B PREP PRKAA1 PRKACA PRKAR2A PRKRA PRMT1 PRPF18 PRPF19 PRPF3 PRPF38A PRPF38B PRPF40A PRPF6 PRPF8 PRPS1 PRPSAP1 PSAP PSMA2 PSMA3 PSMA5 PSMA6 PSMA7 PSMB1 PSMB2 PSMB4 PSMB5 PSMB6 PSMB7 PSMC1 PSMC3 PSMD1 PSMD10 PSMD11 PSMD12 PSMD14 PSMD2 PSMD3 PSMD4 PSMD5 PSMD6 PSMD7 PSME1 PSME2 PSME3 PSME3IP1 PSMG2 PSMG3 PTDSS2 PTEN PTGES2 PTGES3 PTMA PTPN1 PTPN11 PTPN12 PTRH2 PTTG1IP PUF60 PURB PWP1 PWP2 PYCR2 PYURF QRICH1 R3HCC1 R3HDM4 RAB11A RAB11B RAB12 RAB13 RAB14 RAB1A RAB1B RAB2A RAB2B RAB35 RAB3GAP1 RAB4A RAB5A RAB6A RAB7A RAB9A RABAC1 RABGAP1 RABGGTB RABL6 RAC1 RACK1 RAD21 RAD23A RAD23B RAF1 RALA RALBP1 RALY RANBP1 RANBP10 RANBP2 RANBP9 RANGAP1 RAPGEF2 RARS2 RASSF1 RBCK1 RBM14 RBM17 RBM25 RBM42 RBM5 RBM8A RBMX RBMX2 RBPJ RBSN RBX1 RC3H2 RCC2 RCN1 RDH14 REEP5 RELA RER1 RERE RETREG3 REXO1 REXO4 RGP1 RHEB RHOA RHOT2 RIC8A RING1 RMDN1 RMND5A RNASEK RNF10 RNF11 RNF113A RNF114 RNF126 RNF13 RNF139 RNF149 RNF168 RNF181 RNF187 RNF19A RNF20 RNF216 RNF44 RNF6 RNF7 RNPS1 ROCK2 ROMO1 RP9 RPA1 RPA2 RPF1 RPIA RPL10 RPL10A RPL11 RPL13 RPL13A RPL14 RPL15 RPL18 RPL18A RPL19 RPL21 RPL22 RPL23 RPL23A RPL24 RPL26 RPL27 RPL27A RPL28 RPL29 RPL30 RPL31 RPL32 RPL34 RPL35 RPL35A RPL36 RPL36A RPL36AL RPL37 RPL37A RPL38 RPL39 RPL4 RPL41 RPL5 RPL7 RPL7A RPL7L1 RPL8 RPL9 RPLP0 RPLP1 RPLP2 RPN1 RPN2 RPRD2 RPS10 RPS11 RPS12 RPS13 RPS14 RPS15A RPS16 RPS19 RPS19BP1 RPS2 RPS20 RPS21 RPS23 RPS24 RPS25 RPS27 RPS27A RPS28 RPS29 RPS3 RPS3A RPS4X RPS5 RPS6 RPS7 RPS8 RPS9 RPSA RRAGA RRAGC RRN3 RRP36 RRP7A RRP9 RSAD1 RSL24D1 RSRC2 RTCB RTF1 RTF2 RTL8A RTL8C RTRAF RUVBL1 RXRB S100A6 SAFB SAFB2 SAMD1 SAMM50 SAP18 SAR1A SARAF SARNP SART1 SART3 SAV1 SBDS SBF1 SCAF1 SCAND1 SCYL1 SCYL2 SDCBP SDF4 SDHAF1 SDHAF2 SDHB SDHD SEC13 SEC22C SEC24B SEC31A SEC61B SEC62 SECISBP2L SEL1L SELENOF SELENOH SELENOS SELENOT SELENOW SEM1 SENP2 SENP5 SEPHS1 SEPTIN9 SERBP1 SERF2 SERINC1 SERINC3 SERP1 SET SETD1A SETD1B SETD3 SETD5 SF1 SF3A2 SF3A3 SF3B1 SF3B2 SF3B4 SF3B5 SF3B6 SFPQ SFSWAP SFT2D1 SGF29 SGSM3 SGTA SH2B1 SH3BGRL SH3GL1 SH3GLB1 SHARPIN SHISA5 SIAH2 SIRT2 SKIC3 SKP1 SLC25A11 SLC25A28 SLC25A3 SLC25A38 SLC25A5 SLC25A6 SLC30A5 SLC30A9 SLC35A1 SLC35A4 SLC35E1 SLC38A10 SLC38A2 SLC39A1 SLC39A13 SLC39A6 SLC41A3 SLC4A1AP SLC71A1 SLC71A2 SLIRP SLTM SLU7 SMAD2 SMAP1 SMARCA5 SMARCC1 SMARCD2 SMC1A SMC3 SMIM11 SMIM12 SMIM19 SMIM26 SMU1 SMURF1 SMYD5 SNAP29 SNAPIN SND1 SNRNP35 SNRNP70 SNRPA SNRPB SNRPC SNRPD2 SNRPD3 SNRPE SNRPF SNRPG SNX1 SNX12 SNX17 SNX19 SNX27 SNX3 SNX9 SOD1 SON SOS2 SP1 SP2 SPAG7 SPAG9 SPCS2 SPCS3 SPEN SPG11 SPG7 SPOUT1 SPPL3 SPRYD3 SPTSSA SREBF2 SRM SRP14 SRP19 SRP9 SRPRA SRPRB SRRM1 SRRM2 SRSF1 SRSF10 SRSF2 SRSF3 SRSF4 SRSF6 SRSF9 SS18 SS18L2 SSB SSNA1 SSR2 SSR3 SSR4 SSRP1 SSU72 ST13 STAT3 STAT5B STAU1 STIM1 STIP1 STK11 STK24 STK38 STOML2 STRAP STRN3 STRN4 STT3B STUB1 STX12 STX4 STX5 STX8 STXBP3 SUB1 SUGT1 SUMO1 SUMO2 SUMO3 SUPT4H1 SUPT6H SURF1 SURF2 SURF4 SUSD6 SVBP SYAP1 SYF2 SYNCRIP SYPL1 SYS1 TAB1 TADA2B TADA3 TAF10 TAF11 TAF7 TAF9 TAF9B TALDO1 TAOK1 TAOK2 TAPBP TAPT1 TARDBP TATDN2 TAX1BP1 TAX1BP3 TBC1D10B TBC1D20 TBC1D22B TBCA TBCB TBCD TBK1 TBL1XR1 TCAF1 TCF25 TCP1 TCTA TCTN3 TECPR1 TELO2 TERF2IP TEX261 TFDP1 TFE3 THAP11 THAP12 THAP4 THOC7 THRAP3 TIMM10 TIMM10B TIMM13 TIMM17A TIMM17B TINF2 TLE5 TM2D3 TM9SF3 TMA7 TMBIM4 TMBIM6 TMED1 TMED10 TMED2 TMED4 TMED7 TMED9 TMEM101 TMEM115 TMEM131 TMEM147 TMEM14B TMEM14C TMEM165 TMEM167A TMEM167B TMEM183A TMEM184B TMEM184C TMEM203 TMEM205 TMEM208 TMEM230 TMEM245 TMEM248 TMEM256 TMEM258 TMEM259 TMEM41A TMEM42 TMEM43 TMEM50A TMEM59 TMEM60 TMEM87A TMEM9 TMSB10 TMSB4X TMX2 TMX3 TMX4 TNFAIP1 TNKS TNKS2 TOB2 TOLLIP TOM1L2 TOMM20 TOMM22 TOMM5 TOMM7 TOMM70 TOP1 TOR1A TOR1AIP1 TOR1B TOR3A TPI1 TPM4 TPP1 TPP2 TPR TPRG1L TPT1 TRA2A TRAF7 TRAK2 TRAM1 TRAPPC1 TRAPPC3 TRIAP1 TRIM28 TRIM8 TRIP12 TRIP4 TRIR TRMT112 TSC22D4 TSLIG3A TSN TSNAX TSPAN3 TSPYL1 TSR1 TSR2 TSR3 TTC1 TUBG1 TUSC2 TUT1 TWF2 TXNDC12 TXNDC9 TXNL1 U2AF1 U2AF2 UBA2 UBA52 UBAC1 UBAP2L UBB UBE2A UBE2B UBE2D2 UBE2D3 UBE2F UBE2G1 UBE2G2 UBE2H UBE2I UBE2J1 UBE2K UBE2L3 UBE2M UBE2O UBE2Q1 UBE2R2 UBE2V1 UBE2Z UBE3C UBFD1 UBL3 UBL4A UBL5 UBL7 UBP1 UBQLN1 UBQLN4 UBXN1 UBXN6 UFC1 UFL1 UFM1 ULK1 UNC50 UQCC2 UQCR10 UQCR11 UQCRB UQCRH UQCRQ URM1 UROD USB1 USE1 USF2 USP11 USP12 USP14 USP34 USP39 USP4 USP48 USP7 USP9X USPL1 UTP18 UTP3 VAMP2 VAMP3 VAMP5 VAPA VARS1 VAT1 VBP1 VCP VDAC1 VDAC3 VEGFB VEZF1 VKORC1 VMA21 VPS16 VPS25 VPS26A VPS26B VPS26C VPS29 VPS36 VPS37B VPS37C VPS39 VPS51 VPS54 VTI1B WAC WASHC3 WASL WBP11 WBP2 WBP4 WDFY1 WDR13 WDR45B WDR46 WDR55 WDR59 WDR6 WDR75 WDR82 WDR83OS WHAMM WIPI2 WNK1 WRNIP1 WSB1 WSB2 WTAP XPC XPOT XRCC5 XTBD1 YARS1 YBX1 YIF1A YIPF3 YIPF6 YKT6 YME1L1 YPEL5 YTHDC1 YTHDF1 YWHAB YWHAE YWHAG YWHAQ YY1 ZBED5 ZBTB17 ZBTB18 ZBTB38 ZBTB7A ZC3H11A ZC3H15 ZC3H18 ZC3H3 ZCCHC17 ZCRB1 ZDHHC6 ZDHHC7 ZER1 ZFP91 ZFPL1 ZFYVE21 ZKSCAN1 ZMAT2 ZMIZ1 ZMPSTE24 ZMYND19 ZNF146 ZNF22 ZNF251 ZNF276 ZNF32 ZNF395 ZNF593 ZNF622 ZNF672 ZNF706 ZNF768 ZNF777 ZNF865 ZNHIT1 ZNRD2 ZRANB1 ZRANB2 ZRSR2 ZYG11B ZYX
Column: 41467_2025_62981_MOESM4_ESM.xlsx-Suppl_Fig_4d-Unnamed_1; 41467_2025_62981_MOESM4_ESM.xlsx-Suppl_Fig_4d-Unnamed_2

Genes (2019): AAMP AAR2 AARS1 AARSD1 AASDHPPT ABCB10 ABCE1 ABCF2 ABHD12 ABHD17A ABHD4 ABITRAM ACAD9 ACBD3 ACBD6 ACOX1 ACP1 ACTG1 ACTN4 ACTR1A ACTR1B ACTR2 ACTR3 ADD1 ADH5 ADI1 ADIPOR1 ADIPOR2 ADO ADRM1 ADSS2 AFF4 AFG3L2 AGFG1 AGGF1 AGPAT1 AGPAT3 AHCY AHCYL1 AHSA1 AIDA AIP AK2 AK3 AKAP10 AKIRIN1 AKIRIN2 AKR7A2 AKT1 AKT2 ALDH9A1 ALKBH5 ALKBH7 AMFR ANAPC11 ANAPC13 ANAPC2 ANKFY1 ANKLE2 ANKRD10 ANKRD40 ANKRD52 ANKS1A ANP32B ANXA11 AP1G1 AP2A1 AP2A2 AP2M1 AP2S1 AP3M1 AP3S2 APEH APH1A API5 APPL1 APRT ARAF ARCN1 ARF1 ARF3 ARF4 ARF5 ARFGAP2 ARFGAP3 ARFGEF2 ARHGAP1 ARHGAP35 ARHGDIA ARID1A ARIH2 ARL1 ARL14EP ARL2 ARL2BP ARL5A ARL6IP1 ARL6IP5 ARL8A ARL8B ARLN ARMC1 ARNT ARPC1A ARPC2 ARPC3 ARPP19 ASH1L ASNSD1 ASPSCR1 ASXL1 ATE1 ATF4 ATF6 ATF6B ATG101 ATG3 ATL2 ATN1 ATOX1 ATP5F1D ATP5F1E ATP5IF1 ATP5ME ATP5MF ATP5MG ATP5MJ ATP5MK ATP5PD ATP5PF ATP5PO ATP6AP1 ATP6AP2 ATP6V0C ATP6V0D1 ATP6V0E1 ATP6V1B2 ATP6V1E1 ATP6V1F ATP6V1G1 ATPAF1 ATRAID ATRN ATXN7L3B AURKAIP1 AZIN1 B4GALT3 B4GALT5 B4GALT7 B4GAT1 BAD BAG1 BAG6 BAZ1B BBLN BCAP31 BCAS2 BCCIP BCL2L2 BCL7C BDH2 BET1L BFAR BLCAP BLOC1S2 BLOC1S4 BLTP1 BLTP2 BMI1 BMS1 BNIP3L BOD1 BORCS7 BPGM BPNT2 BRAT1 BRD3 BRD4 BRF2 BRI3 BRK1 BRMS1 BSDC1 BSG BTBD1 BTBD2 BTBD6 BTF3 BTF3L4 BTG1 BUB3 BUD13 BUD23 BUD31 BZW1 C11orf68 C11orf98 C14orf119 C19orf53 C1orf174 C22orf39 C5orf15 C6orf120 C6orf47 C6orf62 C6orf89 C9orf78 CAB39 CACTIN CACUL1 CALCOCO1 CALCOCO2 CALR CAMLG CAND1 CAP1 CAPNS1 CAPZA1 CASC3 CBR4 CBX1 CBY1 CCAR2 CCDC12 CCDC124 CCDC22 CCDC47 CCDC50 CCDC85B CCDC9 CCDC97 CCNI CCNK CCNL2 CCT2 CCT4 CCT6A CCZ1 CD2BP2 CD320 CD59 CD63 CD81 CD99 CDC123 CDC16 CDC23 CDC26 CDC27 CDC34 CDC37 CDC37L1 CDC42BPB CDC42SE1 CDC50A CDC5L CDIPT CDK2AP1 CDK2AP2 CDK4 CDKN1B CDS2 CDV3 CEBPZ CEBPZOS CELF1 CENPB CERK CERS2 CFAP36 CFDP1 CFL1 CGGBP1 CHCHD1 CHCHD2 CHD2 CHID1 CHMP2A CHMP2B CHMP3 CHMP4B CHMP5 CHMP6 CHP1 CHTF8 CHTOP CIB1 CIC CIPC CKAP5 CLCN3 CLN5 CLNS1A CLPP CLPTM1L CLPX CLTA CMAS CMPK1 CMTR1 CNBP CNOT11 CNOT7 CNPPD1 COA3 COA4 COA5 COA6 COG3 COG7 COMMD6 COMMD7 COMT COPE COPG1 COPRS COPS4 COPS5 COPZ1 COQ10B COQ4 COQ5 COX15 COX17 COX4I1 COX5B COX6A1 COX6B1 COX7A2L COX7B COX7C COX8A COXFA4 CRADD CREB3 CREBBP CREG1 CRKL CRTC3 CRY2 CSDE1 CSGALNACT2 CSNK1A1 CSNK1D CSNK1G2 CSNK2A1 CSNK2B CSRNP2 CTBP1 CTDSP1 CTDSP2 CTNNB1 CTNNBL1 CTSB CTSD CTSZ CUEDC2 CUL1 CUL3 CUL4B CUL5 CUTA CUTC CYB5R1 CYB5R3 CYC1 CYCS CZIB DAD1 DAG1 DAP DAP3 DARS1 DCAF11 DCAF12 DCAF15 DCAF5 DCTD DCTN2 DCTN3 DCTN4 DCTN6 DCTPP1 DDA1 DDB1 DDRGK1 DDX1 DDX17 DDX18 DDX19A DDX23 DDX27 DDX39A DDX3X DDX47 DDX49 DDX50 DDX51 DEAF1 DEGS1 DEK DENND4B DENND6A DENR DERL1 DESI1 DEXI DGCR6L DHPS DHX15 DHX29 DHX38 DHX40 DIMT1 DKC1 DLST DMAC1 DNAJA1 DNAJA2 DNAJA3 DNAJB11 DNAJB2 DNAJB6 DNAJB9 DNAJC1 DNAJC11 DNAJC13 DNAJC3 DNAJC4 DNAJC5 DNAJC7 DNAJC8 DNAJC9 DNASE2 DNLZ DNPH1 DNTTIP1 DPM1 DPM3 DPP7 DPY30 DRAP1 DRG1 DTD1 DUSP11 DUSP22 DUT DVL1 DVL2 DVL3 DYNC1LI1 DYNC1LI2 DYNLL1 DYNLL2 DYNLRB1 DYNLT1 DYNLT3 E2F4 E4F1 EAPP EBAG9 EBNA1BP2 ECH1 ECPAS ECSIT EDC3 EDF1 EEF1A1 EEF1B2 EEF2 EEFSEC EFCAB14 EGLN2 EID1 EID2 EIF1 EIF1AX EIF1B EIF2AK1 EIF2B1 EIF2B3 EIF2D EIF2S1 EIF2S2 EIF2S3 EIF3A EIF3B EIF3D EIF3E EIF3G EIF3H EIF3I EIF3J EIF3K EIF3M EIF4A3 EIF4B EIF4EBP2 EIF4EBP3 EIF4G2 EIF4H EIF5A EIF5B ELAVL1 ELK1 ELL ELOA ELOB ELOF1 ELOVL1 EMC2 EMC3 EMC4 EMC6 EMC7 EMC8 EMD ENSA ENTPD4 EPN1 EPRS1 ERAL1 ERGIC1 ERH ERI3 ERLEC1 ERP29 ERP44 ERVK3-1 ESD ESYT1 ESYT2 ETF1 ETFB EXOC2 EXOSC10 EXOSC4 EXOSC8 FAF2 FAM168A FAM168B FAM174A FAM20B FAM220A FAM234A FAM32A FAM50A FAM53C FAM8A1 FARSA FAU FBRS FBXL3 FBXL5 FBXO21 FBXO28 FBXO42 FBXW2 FBXW4 FBXW5 FCF1 FDX1 FEM1B FHIP2A FIBP FIS1 FIZ1 FKBP1A FLCN FLOT2 FN3KRP FNBP4 FOXJ2 FRG1 FTSJ3 FUBP1 FUBP3 FURIN FXR2 FZR1 G3BP1 G3BP2 G6PC3 GAA GABARAP GABARAPL2 GADD45GIP1 GALNT1 GALNT11 GAPDH GATAD1 GATAD2B GATD1 GBA2 GBF1 GCN1 GDE1 GDI1 GDI2 GET3 GET4 GFUS GGA2 GHITM GID8 GIGYF1 GINM1 GLE1 GLG1 GLO1 GLRX2 GLRX3 GLRX5 GNAI2 GNB1 GNB2 GNG10 GNL2 GNPAT GNPTG GOLGA2 GOLGA3 GOLGA5 GOLGB1 GOLPH3 GORASP2 GPAA1 GPAT4 GPATCH4 GPI GPKOW GPN2 GPN3 GPX4 GRB2 GRHPR GRINA GRK2 GRPEL1 GSK3A GSPT1 GSS GSTK1 GSTO1 GTF2B GTF2E2 GTF2F1 GTF2F2 GTF3A GTF3C3 GTF3C6 GTPBP1 GUK1 H1-10 H2AJ H2AZ2 H3-3A H3-3B HABP4 HADHA HAGH HAPSTR1 HAT1 HAX1 HCFC1 HDDC2 HDLBP HECTD1 HERPUD1 HERPUD2 HEXIM1 HGS HIGD1A HIGD2A HINT1 HINT2 HINT3 HIPK1 HLA-A HLA-B HLA-C HLA-E HMCES HMGB2 HMGN2 HMGN4 HMGXB3 HNRNPA0 HNRNPA1 HNRNPA2B1 HNRNPA3 HNRNPAB HNRNPC HNRNPD HNRNPDL HNRNPH2 HNRNPH3 HNRNPM HNRNPU HNRNPUL1 HNRNPUL2 HP1BP3 HPF1 HSBP1 HSD17B12 HSF1 HSP90AB1 HSP90B1 HSPA14 HSPA4 HSPA9 HSPE1 HTATSF1 HTT HUWE1 ICMT IDH3B IDH3G IDS IER3IP1 IFNGR1 IFRD1 IGBP1 IGSF8 IK IKZF5 ILF2 ILF3 ILKAP IMP3 INO80 INO80B INPP5K INTS10 INTS12 INTS15 IP6K2 IPO13 IPO5 IPO7 IPO8 IPO9 IQCB1 IQSEC1 IRF2 IRF2BP1 IRF2BPL ISCA1 ISCA2 ISCU ISOC2 ITCH ITM2B ITPK1 IWS1 JAGN1 JAK1 JOSD1 JTB KARS1 KAT8 KBTBD2 KCMF1 KCTD10 KCTD20 KCTD5 KCTD9 KDELR1 KDELR2 KDM1A KDM2A KDM4B KEAP1 KGD4 KHDC4 KHDRBS1 KHNYN KHSRP KIAA0319L KIAA2013 KIF5B KIFBP KLHDC10 KPNA1 KPNA3 KPNA4 KPNA6 KPNB1 KRAS KRCC1 KRTCAP2 KXD1 LAMP1 LAMP2 LAMTOR1 LAMTOR2 LAMTOR4 LAMTOR5 LAPTM4A LARP1 LARP4B LARS1 LASP1 LCMT1 LDB1 LENG8 LEPROT LETM1 LMAN1 LMAN2 LMAN2L LMF2 LONP1 LONP2 LPGAT1 LRCH4 LRPAP1 LRPPRC LRRC14 LRRC41 LRRC42 LRRC47 LRRC59 LSG1 LSM1 LSM10 LSM12 LSM14A LSM14B LSM3 LSM4 LTAP1 LTV1 LUC7L3 LY6E LYSET LZTS2 M6PR MACF1 MACROH2A1 MAD2L1BP MAD2L2 MAEA MAF1 MAFK MAGED2 MAGEF1 MAGOH MAGT1 MAML1 MAN1A2 MAP1LC3B MAP2K1 MAP2K2 MAP3K11 MAP3K3 MAP4 MAPK1 MAPK1IP1L MAPK3 MAPK8IP3 MAPKAPK2 MAPRE1 MARCHF5 MARCHF7 MAU2 MAX MAZ MBD1 MBD2 MBD6 MCCC2 MCM3 MCMBP MCRIP1 MCRS1 MCTS1 MDH2 MEA1 MED10 MED11 MED13 MED19 MED21 MED25 MED28 MED29 MED4 MED9 MEPCE METTL26 METTL9 MFAP1 MGRN1 MGST3 MICOS13 MIEF1 MIEN1 MIIP MKRN1 MKRN2 MLEC MLF2 MMADHC MMP24OS MMUT MNAT1 MOAP1 MOB1A MOB3A MORC2 MORF4L2 MPC2 MPHOSPH10 MPHOSPH8 MPRIP MRFAP1 MRFAP1L1 MRGBP MRM3 MRPL12 MRPL14 MRPL15 MRPL16 MRPL17 MRPL18 MRPL20 MRPL21 MRPL22 MRPL23 MRPL24 MRPL28 MRPL3 MRPL32 MRPL33 MRPL34 MRPL36 MRPL37 MRPL38 MRPL39 MRPL41 MRPL44 MRPL46 MRPL47 MRPL49 MRPL51 MRPL53 MRPL54 MRPL57 MRPL58 MRPL9 MRPS10 MRPS14 MRPS16 MRPS17 MRPS18A MRPS2 MRPS24 MRPS25 MRPS26 MRPS28 MRPS30 MRPS34 MRPS5 MRPS6 MRPS7 MRPS9 MRTO4 MSL1 MSL2 MSN MTCH1 MTCH2 MTDH MTFR1L MTOR MTPN MTREX MTX2 MUL1 MUS81 MYCBP2 MYDGF MYG1 MYH9 MYL12A MYL12B MZT2B N4BP1 NACA NACC1 NAP1L1 NAP1L4 NAPA NAPG NARS1 NAT10 NAXE NCBP1 NCBP2 NCBP2AS2 NCLN NCOA5 NDST1 NDUFA1 NDUFA11 NDUFA12 NDUFA2 NDUFA5 NDUFA8 NDUFAB1 NDUFAF2 NDUFAF3 NDUFAF8 NDUFB1 NDUFB10 NDUFB11 NDUFB2 NDUFB3 NDUFB4 NDUFB6 NDUFB7 NDUFB8 NDUFB9 NDUFC2 NDUFS3 NDUFS6 NDUFS8 NEDD8 NELFB NENF NFATC2IP NFIC NFYC NGDN NGRN NHP2 NIFK NINJ1 NMD3 NME2 NMT1 NOAZFP NOB1 NOC2L NOL7 NONO NOP10 NOP14 NOP53 NOP58 NOP9 NOSIP NPC2 NPEPPS NPIPA1 NPLOC4 NPTN NR1H2 NR2F6 NRBP1 NSA2 NSMCE1 NSMCE4A NSRP1 NT5C2 NTMT1 NUBP1 NUCKS1 NUCLEOLIN NUDC NUDT15 NUDT16L1 NUDT21 NUDT9 NUFIP2 NUMB NUP133 NUP153 NUP58 NUS1 NUTF2 NXF1 OAZ2 ODR4 OGDH OGFR OGT OS9 OSBP OSER1 OST4 OSTC OTUD4 OTUD5 OXSR1 PA2G4 PABIR1 PABPC1 PABPC4 PABPN1 PACS1 PAF1 PAFAH1B1 PAFAH1B2 PAIP2 PANK3 PAPOLA PARK7 PARN PARP1 PATL1 PBDC1 PBRM1 PBX2 PCBD1 PCBP1 PCBP2 PCGF3 PCGF5 PCID2 PCIF1 PCM1 PCMT1 PCMTD2 PCYOX1 PCYT1A PDAP1 PDCD6 PDCD7 PDE6D PDHA1 PDIA3 PDIA6 PDPK1 PDS5A PDZD11 PEA15 PEBP1 PEF1 PELP1 PET117 PEX16 PFDN1 PFDN2 PFDN5 PFKL PFN1 PGAM1 PGAM5 PGLS PGRMC1 PHAF1 PHB1 PHF1 PHF10 PHF12 PHF13 PHF5A PHRF1 PI4K2A PIAS4 PICALM PIGH PIN1 PIN4 PIP4P1 PIP5K1C PITHD1 PLA2G15 PLAA PLCG1 PLD3 PLOD1 PLOD3 PLPBP PMF1 PMM1 PMPCA PMPCB PMVK PNKD PNN PNO1 PNRC2 POFUT1 POLD2 POLE3 POLR1D POLR1E POLR2C POLR2F POLR2I POLR2J POLR2K POLR2L POLR3C POLR3GL POMGNT1 POP7 PPA1 PPDPF PPIA PPIB PPID PPIH PPIL4 PPP1CC PPP1R12C PPP1R14B PPP1R15B PPP1R37 PPP1R7 PPP1R8 PPP2CB PPP2R5A PPP2R5B PPP2R5E PPP5C PPP6C PPP6R1 PPP6R2 PPT1 PPTC7 PRADC1 PRCC PRCP PRDM4 PRDX1 PRDX2 PRDX5 PRDX6 PREB PRELID3B PREP PRKAA1 PRKACA PRKAR2A PRKRA PRMT1 PRPF18 PRPF19 PRPF3 PRPF38A PRPF38B PRPF40A PRPF6 PRPF8 PRPS1 PRPSAP1 PSAP PSMA2 PSMA3 PSMA5 PSMA6 PSMA7 PSMB1 PSMB2 PSMB4 PSMB5 PSMB6 PSMB7 PSMC1 PSMC3 PSMD1 PSMD10 PSMD11 PSMD12 PSMD14 PSMD2 PSMD3 PSMD4 PSMD5 PSMD6 PSMD7 PSME1 PSME2 PSME3 PSME3IP1 PSMG2 PSMG3 PTDSS2 PTEN PTGES2 PTGES3 PTMA PTPN1 PTPN11 PTPN12 PTRH2 PTTG1IP PUF60 PURB PWP1 PWP2 PYCR2 PYURF QRICH1 R3HCC1 R3HDM4 RAB11A RAB11B RAB12 RAB13 RAB14 RAB1A RAB1B RAB2A RAB2B RAB35 RAB3GAP1 RAB4A RAB5A RAB6A RAB7A RAB9A RABAC1 RABGAP1 RABGGTB RABL6 RAC1 RACK1 RAD21 RAD23A RAD23B RAF1 RALA RALBP1 RALY RANBP1 RANBP10 RANBP2 RANBP9 RANGAP1 RAPGEF2 RARS2 RASSF1 RBCK1 RBM14 RBM17 RBM25 RBM42 RBM5 RBM8A RBMX RBMX2 RBPJ RBSN RBX1 RC3H2 RCC2 RCN1 RDH14 REEP5 RELA RER1 RERE RETREG3 REXO1 REXO4 RGP1 RHEB RHOA RHOT2 RIC8A RING1 RMDN1 RMND5A RNASEK RNF10 RNF11 RNF113A RNF114 RNF126 RNF13 RNF139 RNF149 RNF168 RNF181 RNF187 RNF19A RNF20 RNF216 RNF44 RNF6 RNF7 RNPS1 ROCK2 ROMO1 RP9 RPA1 RPA2 RPF1 RPIA RPL10 RPL10A RPL11 RPL13 RPL13A RPL14 RPL15 RPL18 RPL18A RPL19 RPL21 RPL22 RPL23 RPL23A RPL24 RPL26 RPL27 RPL27A RPL28 RPL29 RPL30 RPL31 RPL32 RPL34 RPL35 RPL35A RPL36 RPL36A RPL36AL RPL37 RPL37A RPL38 RPL39 RPL4 RPL41 RPL5 RPL7 RPL7A RPL7L1 RPL8 RPL9 RPLP0 RPLP1 RPLP2 RPN1 RPN2 RPRD2 RPS10 RPS11 RPS12 RPS13 RPS14 RPS15A RPS16 RPS19 RPS19BP1 RPS2 RPS20 RPS21 RPS23 RPS24 RPS25 RPS27 RPS27A RPS28 RPS29 RPS3 RPS3A RPS4X RPS5 RPS6 RPS7 RPS8 RPS9 RPSA RRAGA RRAGC RRN3 RRP36 RRP7A RRP9 RSAD1 RSL24D1 RSRC2 RTCB RTF1 RTF2 RTL8A RTL8C RTRAF RUVBL1 RXRB S100A6 SAFB SAFB2 SAMD1 SAMM50 SAP18 SAR1A SARAF SARNP SARS1 SART1 SART3 SAV1 SBDS SBF1 SCAF1 SCAND1 SCYL1 SCYL2 SDCBP SDF4 SDHAF1 SDHAF2 SDHB SDHD SEC13 SEC22C SEC24B SEC31A SEC61B SEC62 SECISBP2L SEL1L SELENOF SELENOH SELENOS SELENOT SELENOW SEM1 SENP2 SENP5 SEPHS1 SEPTIN9 SERBP1 SERF2 SERINC1 SERINC3 SERP1 SET SETD1A SETD1B SETD3 SETD5 SF1 SF3A2 SF3A3 SF3B1 SF3B2 SF3B4 SF3B5 SF3B6 SFPQ SFSWAP SFT2D1 SGF29 SGSM3 SGTA SH2B1 SH3BGRL SH3GL1 SH3GLB1 SHARPIN SHISA5 SIAH2 SIRT2 SKIC3 SKP1 SLC25A11 SLC25A28 SLC25A3 SLC25A38 SLC25A5 SLC25A6 SLC30A5 SLC30A9 SLC35A1 SLC35A4 SLC35E1 SLC38A10 SLC38A2 SLC39A1 SLC39A13 SLC39A6 SLC41A3 SLC4A1AP SLC71A1 SLC71A2 SLIRP SLTM SLU7 SMAD2 SMAP1 SMARCA5 SMARCC1 SMARCD2 SMC1A SMC3 SMIM11 SMIM12 SMIM19 SMIM26 SMU1 SMURF1 SMYD5 SNAP29 SNAPIN SND1 SNRNP35 SNRNP70 SNRPA SNRPB SNRPC SNRPD2 SNRPD3 SNRPE SNRPF SNRPG SNX1 SNX12 SNX17 SNX19 SNX27 SNX3 SNX9 SOD1 SON SOS2 SP1 SP2 SPAG7 SPAG9 SPCS2 SPCS3 SPEN SPG11 SPG7 SPOUT1 SPPL3 SPRYD3 SPTSSA SREBF2 SRM SRP14 SRP19 SRP9 SRPRA SRPRB SRRM1 SRRM2 SRSF1 SRSF10 SRSF2 SRSF3 SRSF4 SRSF6 SRSF9 SS18 SS18L2 SSB SSNA1 SSR2 SSR3 SSR4 SSRP1 SSU72 ST13 STAT3 STAT5B STAU1 STIM1 STIP1 STK11 STK24 STK38 STOML2 STRAP STRN3 STRN4 STT3B STUB1 STX12 STX4 STX5 STX8 STXBP3 SUB1 SUGT1 SUMO1 SUMO2 SUMO3 SUPT4H1 SUPT6H SURF1 SURF2 SURF4 SUSD6 SVBP SYAP1 SYF2 SYNCRIP SYPL1 SYS1 TAB1 TADA2B TADA3 TAF10 TAF11 TAF7 TAF9 TAF9B TALDO1 TAOK1 TAOK2 TAPBP TAPT1 TARDBP TATDN2 TAX1BP1 TAX1BP3 TBC1D10B TBC1D20 TBC1D22B TBCA TBCB TBCD TBK1 TBL1XR1 TCAF1 TCF25 TCP1 TCTA TCTN3 TECPR1 TELO2 TERF2IP TEX261 TFDP1 TFE3 THAP11 THAP12 THAP4 THOC7 THRAP3 TIMM10 TIMM10B TIMM13 TIMM17A TIMM17B TINF2 TLE5 TM2D3 TM9SF3 TMA7 TMBIM4 TMBIM6 TMED1 TMED10 TMED2 TMED4 TMED7 TMED9 TMEM101 TMEM115 TMEM131 TMEM147 TMEM14B TMEM14C TMEM165 TMEM167A TMEM167B TMEM183A TMEM184B TMEM184C TMEM203 TMEM205 TMEM208 TMEM230 TMEM245 TMEM248 TMEM256 TMEM258 TMEM259 TMEM41A TMEM42 TMEM43 TMEM50A TMEM59 TMEM60 TMEM87A TMEM9 TMSB10 TMSB4X TMX2 TMX3 TMX4 TNFAIP1 TNKS TNKS2 TOB2 TOLLIP TOM1L2 TOMM20 TOMM22 TOMM5 TOMM7 TOMM70 TOP1 TOR1A TOR1AIP1 TOR1B TOR3A TPI1 TPM4 TPP1 TPP2 TPR TPRG1L TPT1 TRA2A TRAF7 TRAK2 TRAM1 TRAPPC1 TRAPPC3 TRIAP1 TRIM28 TRIM8 TRIP12 TRIP4 TRIR TRMT112 TSC22D4 TSLIG3A TSN TSNAX TSPAN3 TSPYL1 TSR1 TSR2 TSR3 TTC1 TUBG1 TUSC2 TUT1 TWF2 TXNDC12 TXNDC9 TXNL1 U2AF1 U2AF2 UBA2 UBA52 UBAC1 UBAP2L UBB UBE2A UBE2B UBE2D2 UBE2D3 UBE2F UBE2G1 UBE2G2 UBE2H UBE2I UBE2J1 UBE2K UBE2L3 UBE2M UBE2O UBE2Q1 UBE2R2 UBE2V1 UBE2Z UBE3C UBFD1 UBL3 UBL4A UBL5 UBL7 UBP1 UBQLN1 UBQLN4 UBXN1 UBXN6 UFC1 UFL1 UFM1 ULK1 UNC50 UQCC2 UQCR10 UQCR11 UQCRB UQCRH UQCRQ URM1 UROD USB1 USE1 USF2 USP11 USP12 USP14 USP34 USP39 USP4 USP48 USP7 USP9X USPL1 UTP18 UTP3 VAMP2 VAMP3 VAMP5 VAPA VARS1 VAT1 VBP1 VCP VDAC1 VDAC3 VEGFB VEZF1 VKORC1 VMA21 VPS16 VPS25 VPS26A VPS26B VPS26C VPS29 VPS36 VPS37B VPS37C VPS39 VPS51 VPS54 VTI1B WAC WASHC3 WASL WBP11 WBP2 WBP4 WDFY1 WDR13 WDR45B WDR46 WDR55 WDR59 WDR6 WDR75 WDR82 WDR83OS WHAMM WIPI2 WNK1 WRNIP1 WSB1 WSB2 WTAP XPC XPOT XRCC5 XTBD1 YARS1 YBX1 YIF1A YIPF3 YIPF6 YKT6 YME1L1 YPEL5 YTHDC1 YTHDF1 YWHAB YWHAE YWHAG YWHAQ YY1 ZBED5 ZBTB17 ZBTB18 ZBTB38 ZBTB7A ZC3H11A ZC3H15 ZC3H18 ZC3H3 ZCCHC17 ZCRB1 ZDHHC6 ZDHHC7 ZER1 ZFP91 ZFPL1 ZFYVE21 ZKSCAN1 ZMAT2 ZMIZ1 ZMPSTE24 ZMYND19 ZNF146 ZNF22 ZNF251 ZNF276 ZNF32 ZNF395 ZNF593 ZNF622 ZNF672 ZNF706 ZNF768 ZNF777 ZNF865 ZNHIT1 ZNRD2 ZRANB1 ZRANB2 ZRSR2 ZYG11B ZYX
Column: 41467_2025_62981_MOESM4_ESM.xlsx-Suppl_Fig_4d-Unnamed_3

Paper: PMC12373798 (part 1 of 2)
